Source: Rummagene, which extracts columns of genes from supplementary tables. Genes are given as human symbols even where the study used another organism, and not in the table's order.

Genes (44): COL17A1, LMX1B, SYN2, GC, MUC1, AVIL, TMEM158, AHNAK, GSDMA, PKP1, LGALS7, KRT10, SACK1C, KRT5, THSD4, PPL, KRT27, KRT33A, TRIM29, CDH3, TCHH, WNT10B, PENK, TP63, HSPB1, LGALS7B, PHLDB3, KRT79, SERPINB5, PLEC, SV2C, DRGX, CAV2, SLC35D3, LHX2, KRT17, LAMB3, KCNV1, PPP1R16B, CD44, DSG1, CCER2, GNG4, APOE
Column: media-1.xlsx-Table_S2-Table_S2_Merkel_cell_gene_signature_from_Menendez_et_al_2020

Genes (25): PGBD5, INSM1, TMEM198, RAB39A, SNAP25, AP3B2, MAPK8IP1, GNG4, GNAO1, CRMP1, BEX1, SCG3, UNC13A, SYP, SCAMP5, CHGA, CHRNB2, DPYSL5, KIF5C, TUBB2B, MTCL3, RUNDC3A, NCAM1, KIF1A, CHGB
Column: media-1.xlsx-Table_S11-Table_S11_Gene_signatures_used_for_gene_set_enrichment_analysis

Genes (25): TGFBR2, CAV1, GPX8, IL18, ANXA1, ADGRG6, LGALS3, RHBDF1, EPHA2, ANXA3, AHNAK, GPRC5A, HFE, OSMR, WWTR1, CAV2, NABP1, NT5E, IFITM3, MYOF, YAP1, S100A16, CCN1, ITGB4, EMP1
Column: media-1.xlsx-Table_S11-Unnamed_1

Genes (528): ADCY8, GRP, TAL1, PKHD1L1, MYO3B, NHLH1, KCNH2, AMPD3, RNF182, NGFR, GDPD4, IP6K3, DYTN, CLXN, PACRG, HRK, PPM1E, ECEL1, CDK15, TTC29, FGF5, ANKS1B, CEL, LRGUK, MFSD6, C10orf53, ZDHHC23, SPEF2, FGF21, HES5, CHRNB2, NEK10, PAX2, FITM1, OAS1, CACNG2, RASD2, CDHR1, PSPH, CHIA, RIPK4, CLDN9, APBA1, BTBD17, ABCD2, PLS1, AGR3, MAST1, ILDR1, NEFL, NALF2, TMEM184A, LMO1, RYR2, HSPA4L, SLC8A2, ARHGDIG, BRSK2, SLC7A14, ACTN3, BAIAP2L2, LMOD3, RAB3IP, REM1, SYT17, PTPRQ, NME9, ST8SIA2, KLHDC7B, DGKG, PTGIR, CCDC146, RAB25, NACA, RNF150, CTXND2, KIAA0319, RDH12, NMNAT3, UNC80, DNAI3, RIN1, PKP2, EDN2, DLGAP3, CLDN14, C3orf22, POU4F3, TSPAN33, NEUROD6, TMC1, ODAD4, CHRNA9, PLSCR5, TMOD1, RASSF4, ICA1L, CHST4, MORN5, DLL4, CIMIP2C, PIH1D2, CRLF1, DNAAF19, LRRC43, DLEC1, NEURL1B, ODAD2, RBM24, MYCBPAP, SH2D7, PPFIA3, PPIL6, PCSK5, RIMBP2, NOD2, KCNH8, SLC35F3, TTC21A, SLC6A17, SLC27A2, CHRNA10, CXCL14, SSX2IP, SALL3, CCDC92, LRRC46, PGAM2, MARVELD3, ESRP2, ENKUR, ACBD7, GRXCR1, SMTNL2, LRRC26, ENO4, DRD3, DNALI1, DNAAF11, KIF5C, KCNH6, RASSF10, INSM2, BBS1, GATA3, UCHL1, F2RL1, B3GNT4, STRC, GPHA2, CHGA, HECW1, SACK1G, NECAB2, RUNDC3A, HROB, PRKG2, TRHR, CPLX1, BARHL1, TMEM130, S100A13, TTC34, PVALB, RAB3B, BDNF, DNAJB13, TMC2, TTC39B, ELFN2, HES6, LNX2, EFCAB10, CFAP95, LRP11, GDAP1, FHOD3, FUT1, KIF6, ESPNL, SEZ6L, MYO16, C12orf56, GRXCR2, SLC9A2, RSPH4A, ATOH1, ERICH5, PPM1J, SPAG8, PRR15L, TTLL7, UBXN10, KNDC1, PTPN22, DUSP14, GNG8, CHGB, MYL3, TUBA4A, SRRM4, PRPH2, LIM2, MOGAT1, ZNF474, CALB2, ABCC8, CIB2, MYO1H, CYP11A1, CLPS, RAVER2, CLEC18C, LCT, PKD2L1, PNPLA3, INPP5J, UNC5A, MARCHF4, TECTB, ANKRD42, SYT6, SSTR2, RSPH1, PRKAA2, PIERCE1, GPR152, FBXO16, ICOS, NACAD, CALM1, CDH1, LHX3, LOXHD1, LFNG, CLSTN3, BCL2L14, JAKMIP1, KNCN, SULT4A1, TRNP1, PAK5, SCEL, FHIP1A, SLC34A3, IGFBPL1, TSPAN2, FSD1L, FCER2, KRT7, DISP2, GALNT9, TOX2, MAPK8IP2, WNT7A, LIAT1, USP46, STARD10, ZMAT4, SERPINB8, R3HDML, RAX, CELSR3, BEND4, CYP4F22, SGPP2, SEMA7A, ARMC3, KRT222, THSD7B, ELFN1, SLC6A11, PROX1, TEKT4, PRRT3, RAB15, FSIP1, MSRB3, HEBP2, ELMOD1, SLC4A5, CIBAR2, STING1, JAG2, OTUD3, DRC5, CAPSL, TPPP, STAC, SLC16A5, NCEH1, DPF3, S100A1, HS3ST6, GCK, EPS8L2, CDKL1, SEMA5B, UGT8, CHST13, IL25, IGSF21, C11orf52, SYT13, DSCAML1, CYB561, USH1G, LHFPL5, POU2AF1, TBC1D30, LAYN, KIF19, NEK11, MYO6, RTN4RL2, DLK2, GIPC3, FOXJ1, PSAT1, SVOP, GPR4, C2CD2L, USH2A, TEKT1, CHRND, FBXO36, UBASH3B, ATP2B3, TBC1D2, MFNG, ITGB2, TGM7, PLEKHF2, MDH1B, DYNLRB2, PPP1R14A, KIF21B, TACSTD2, TTC24, C16orf46, SYT2, CLRN2, TMEM179, SYTL1, SYP, TCERG1L, ANXA4, PCP4, FSCN2, DLL1, EFHC2, FPGT-TNNI3K, ARTN, RIMS2, PACSIN1, CPNE9, DLG2, ACTR3B, SNPH, RAB11FIP1, CD164L2, VWA5B2, TAC4, C6orf132, CBLN1, IQUB, NRSN1, GFI1, ATP7B, RTN1, SPINT1, KCNA10, MTMR7, CRACDL, AKNAD1, DLL3, GAS6, TDRD5, TAS1R1, GPR156, KCNMB2, KRT33A, SCN1B, ABCC1, CHRNG, TMEM91, ZNF750, GNMT, WWC1, OXTR, ATP8B1, CHRNB4, RIC3, P2RX3, LRRIQ1, LRRC10B, LRTOMT, ALOX15, CABP2, GPX2, AP3B2, PPP1R3D, ANKRD22, ST8SIA3, SLC18A1, ROGDI, CKMT1A, UNC79, CCDC88B, LDHC, BTC, TRIM36, TJP3, CALM2, INSM1, CALM3, SCG5, SCN11A, UBE2U, LMO3, LLGL2, MCTP1, ARMC2, CCDC88C, GPR155, BEX1, SPAG6, EFCAB6, PDZD7, GDAP1L1, MYOT, ANO3, MYO7A, JAKMIP3, GALNT13, CLEC18B, FANK1, CIMAP1B, TLCD3B, TRPM2, TNNI3K, CDCP2, TMPRSS7, SMPX, CACNB2, KCNF1, SLC9A9, PNMA2, GPR6, MTHFD2, RTN2, RPRM, CRYAB, PCSK1, C2orf80, GRM2, MAP3K9, TMCC2, RPH3AL, TEKT3, CRB3, DNAI2, MMP24, ATP11A, FBXO2, NPPA, HRH3, DRC9, NME5, EMX1, PCP4L1, GALNT14, BEX2, DNAI4, EMX2, SLC44A5, LHFPL4, LMOD1, CDKL4, RPH3A, GRK1, LHX4, KIAA1549L, RNF128, BLNK, KIF27, PKN3, INSC, CHRNA2, SACK1A, C7orf57, ZNF667, DTNA, MEIG1, ACSS2, OBSCN, ZNF365, NXNL2, UMODL1, UNC13A, CADPS2, CCDC87, MREG, HYDIN, MGAT5B, LMO7, SALL1, NEK5, ADAMTS18, CHRM4, CLEC18A, CKMT1B, MCOLN3, ACTC1, FN3K, CTNND2, MYO3A, CHRNA1, DRC2, TMIE, CARD10, MGST3, DEFB124, EMB, ICA1, NRCAM, SLITRK6, PRKX
Column: media-1.xlsx-Table_S11-Unnamed_2

Genes (346): SPATA31D1, CFAP43, TEX26, XPO7, NCALD, MOGAT1, SPMIP6, PVALB, NME9, CIB3, DNAAF4, CDH23, KIF9, DSCAML1, DRC7, POU4F3, EIF4E3, RPH3A, CASZ1, LY6H, TTC24, SPATA31D3, SLC17A8, ANO4, CKMT1B, EVC2, PPP1R27, CAMK2B, GNG3, TRPM2, EFCAB6, SPAG6, ICA1L, C12orf56, CFAP161, PLAAT1, DNAH5, FOXJ1, GAD2, DGKG, CARD10, FSCN2, ATOH1, FGF21, NDUFAF6, RALYL, TWF2, SNCG, NECAB3, DNAH9, ESPNL, UNC80, GPR68, DYNLT5, PTPN3, RSPH4A, TMC1, PLPPR5, AGBL4, CHGB, STK33, CCDC141, CLIP4, EYA2, CFAP65, STMN3, GDAP1L1, EFCAB10, PAX2, RSPH10B, PPFIBP2, CFAP126, TMEM91, LNX2, SAXO2, RAVER2, KCNH7, TMOD2, MYO1H, KNCN, SCN11A, DRC1, CNIH2, TTC21A, NEK10, MYO15A, SAXO4, NEFL, MORN5, FANK1, MORN1, AP3B2, TIPE1, DNAL1, STING1, FAIM2, ADAMTS19, CFAP107, MKRN2OS, CDKL4, ZNF287, LRTM2, NHLH1, IRX2, LMO1, PIH1D2, DNAAF11, LRRC9, SERPINE3, ANKRD22, SMIM5, AK8, AK9, CFAP69, APBA1, MCM6, PHTF2, ANKRD24, FAM161A, DYDC2, ZNF474, FAM81B, CFAP144, CALB2, USH2A, CFAP90, XIRP2, CFAP91, ODAD3, EML1, KCNJ2, SRRM4, ATP8A2, FCHO1, SPATA6L, ENDOV, KIF27, ABCA5, CFAP206, KCNA10, DYTN, CACNB2, ENO4, CEP85L, CXCL14, FAM78B, BDNF, CLRN1, LMOD1, SYT13, ADCY1, DNAI3, CIMAP3, CFAP299, KIF24, LRRC73, MIPEP, MINDY4B, ZBBX, SLC8A2, DNAJC5B, ATP10D, LRGUK, SPAG8, TTLL3, FN3K, MYCL, DNAI2, RTN2, SYT7, GRK1, DLL1, CPEB3, ODAD2, NEFM, ATP2B2, CCDC30, CEP152, IQUB, CFAP52, MAK, CLEC18A, TMPRSS3, SPEF2, CFAP44, DNAI4, PLPPR4, RBM24, CCL21, FHAD1, LIAT1, ANKFN1, PJVK, CCDC81, RUNX1T1, RNF8, ESPN, MAPK15, PTPRQ, B3GNT4, RAB3B, CFAP77, HECW1, CFAP54, FAM241A, RASD2, SYT4, GDAP1, LRRC46, CRACD, REM1, SLC10A7, DRC10, LOXHD1, CCDC146, HS3ST6, DRC11, PIERCE1, CABP2, DRC2, KCNB1, BBOF1, TEX52, CHRNA9, CFAP251, GFI1, LRP8, SPEF1, CFAP263, CKMT1A, SMIM18, PACRG, TANC2, SPATA31D4, FAM13C, MNS1, FSIP1, CEP126, CLEC18C, GAS7, DRC3, C2orf81, AGBL2, SARS2, NIN, JAG2, DMXL2, PNPLA3, MEIG1, ADGRV1, CYB561D2, NRXN3, GPR156, SLC8A1, SH2D7, CFAP45, ERICH5, PLSCR5, DLK2, ERICH3, TOMT, MYO7A, LHFPL5, SCG3, RUNDC3A, KCNS3, CLEC18B, GRXCR2, PLK4, P2RX3, PRKAA2, AKNAD1, ACSS2, SEMA3E, RAI2, GRXCR1, VWA3B, LRRC10B, ELMOD1, DNAH7, NEURL1B, EFHC1, PLD1, SLC52A3, HYDIN, SCN3B, ART3, THSD7B, NEK11, CHRNA10, CDC25B, RFX2, TTC29, SPATA31F3, ABCD2, GRP, ANKRD42, KCNH6, SNAP25, NFASC, LHX3, DNAI1, DNAJB13, RSPH10B2, DNER, NEK5, BRSK2, DEFB124, TMEM255B, ANO3, SKOR1, INSC, USP12, RIIAD1, MGAT5B, CIMIP2C, ARMC9, PCLO, GPR155, SGPP2, FEZ1, CFAP95, LRRIQ1, CHRNG, C10orf53, LMLN, TMEM17, MYO3B, NEGR1, OTOF, DNAH6, HROB, FNIP2, ARMC2, CIMAP1B, NHERF2, USP31, MYO3A, RAB3A, SYT14, DYDC1, LRRC74B, PGM2L1, CCDC40, EDARADD, CCNJL
Column: media-1.xlsx-Table_S11-Unnamed_3

Genes (149): NRN1, MFNG, ARHGEF7, UFSP2, DDHD1, RSPH1, ARL4A, PSTPIP1, FHL1, MYO15A, CALCB, KIF14, PCBD1, ANO1, AK9, KLHL33, SHB, L3MBTL4, RNF125, MAFF, DCHS2, UTP3, MB, BCAT1, RNF182, CLEC18C, CCNA1, TACR2, DOCK6, IDUA, C12orf56, RORB, PPP1CC, ATOH1, RBM24, KDM4B, MAZ, SVIL, CABIN1, TFAP4, EGLN3, ATP4A, B3GNT4, NUCKS1, NRIP2, DLL3, DEK, DAAM1, DNMT3B, PLXNA4, BARHL1, CTDNEP1, AIPL1, MREG, ARHGAP6, RUFY1, KCND2, CBFA2T3, ZBTB18, SLC25A51, CORO2A, CFL2, ZNF589, TYMS, TTC7B, NET1, RNF20, FAM162A, FUT4, CALCOCO2, PRR5, MGAT2, MED25, TRIB1, TBL1XR1, IGDCC4, LIPG, MAP7, RAB12, AGAP3, ATP8B2, PTBP1, FNDC4, ANXA11, CCDC141, ADRA2A, DLL1, SOX2, WWC1, ST8SIA3, EXOSC6, TTLL9, POU4F1, AACS, TUBB4B, CLEC18A, NKX2-2, DPCD, IRF6, ENAH, SH3BGRL3, PITPNM2, GAS2L3, BDNF, CDYL, GAS1, KCNMB2, GYG1, SRGAP1, GID4, GAL3ST1, CNGA3, FBXO32, SUN2, DYDC2, GMDS, NEK6, PLS1, MOB1A, EFNA1, CFAP96, CHST11, DIXDC1, GCKR, ACTL6A, CLEC18B, SLAIN1, PACSIN2, CEP85, CHRAC1, DLL4, ESPNL, ACTN3, NUSAP1, INSC, ATPAF2, SNX30, FZD9, LRRC43, UNCX, SOX14, DYRK2, RASD2, NHSL1, USH2A, WNT10A, LHX3, OSGIN1, HES6
Column: media-1.xlsx-Table_S12-Unnamed_6

Genes (616): RNF148, RBPJ, TFCP2L1, TGM3, CLDN3, TMEM45B, SLC7A14, RTN2, NDST4, FOXG1, WDR45B, LGALS8, OR51E2, PID1, TMEM31, RGS4, KCNA1, RPH3AL, NARS2, ATP8B1, DBH, TBC1D8, NUCB2, RAB3B, SOX11, DOK6, PGS1, PROM1, KIF19, ANO4, RGS17, SNCAIP, PGBD5, SLC25A19, TRIM9, CER1, KCNC1, SLC7A11, HDAC5, STXBP5, MFSD2A, PLXNB1, DNALI1, AMACR, SYNGR2, HES1, NARF, TMEM178A, SOX1, STK32A, CAMK2N2, EFHD2, RIC3, SCG5, BIK, PIAS3, ZDHHC13, PRMT8, DNER, JAG2, BSX, ELAVL4, MAF, ENTPD8, ARHGAP24, SNX16, ERO1B, IL17A, MBNL3, ADSS1, SULT2B1, NEBL, TSPEAR, GHRH, GPR152, MYO3A, ITGB1, INO80E, ATP6V0A4, BRI3BP, ECM1, C1QL3, SLC6A3, MEAK7, DAPL1, ETS2, FAAH2, TNFRSF11A, CDH9, GPC3, SP8, FOXC1, ATP4A, KLC3, C2CD4B, SEZ6, LNPK, S100Z, DUSP8, PLOD2, STMN1, P4HB, DUSP26, C4BPA, FAM111A, NR0B2, AK9, BCL2, FOXJ1, PON1, SESTD1, ST14, BAALC, NHS, GDF15, BMP8B, RTN1, ARHGEF7, CELF4, MAGEA1, STXBP6, LONP1, DDC, FOXA2, MICAL2, PHYHIPL, STK32C, RFX2, INSM1, RCAN1, NNT, PCDH20, NTHL1, ELAVL3, SNAP25, ZNF24, CNKSR3, LRBA, UBE2S, ARL4A, ASCL1, CADPS2, KLK12, ELF1, SPX, EPCAM, MYO1D, APLP2, DNAJC6, SLC2A12, CPA2, RET, ST8SIA5, ELMO1, SLC8A3, ZMIZ2, CRIP2, NRTN, CAMK1D, NPM2, BEND5, PLLP, RHOBTB3, MAP7, ESPN, LYPD1, LSR, KLK1, ST18, LY6H, PIPOX, CANT1, PRRG2, BTBD17, SOX13, BBS1, BMAL1, KCNF1, SIX6, CNDP2, GCH1, MAP1LC3A, WFDC2, SPINT2, ACTL6B, EXTL3, CYB5R1, KLC1, ITPR3, RUNX1T1, SLITRK5, SOX21, OSBPL2, SMYD3, WSCD1, SLC39A14, SHISA8, PIK3R1, SVOP, EFNA1, BCAM, GCK, ZNF516, SMOC1, QPCT, UNC13B, AMPH, HTR3A, TNNT1, BMP8A, TMEM184A, CDH1, CRYM, ADA, VPS4B, ZNF322, INF2, SOX2, SMCO4, KCNK12, MYO5B, HRH3, KCNMB2, SCGN, TTC39A, ICA1, PGAP1, CYB561, KSR2, MLPH, STK36, RETNLB, GULP1, CXXC4, RGS7, SLC6A17, CBLN1, SEC11C, CPD, FAAH, CXCL14, CEP192, KCNH2, CLDN5, RNF183, FOXB1, CELF3, FABP6, TPRN, BCAT2, GABRB3, GCA, PAH, DLX5, SPPL3, GNG2, TMEM61, SEC14L1, CHD7, HS3ST6, QSOX2, IFT70A, ZIC2, RAC1, TSGA10, SPMIP6, SCN3A, USP20, MYCL, SYDE2, NOL4, TRIM3, PLEKHB1, SYT1, MYT1, RABL2A, ZNF236, C3orf52, PLD5, HABP2, ID2, CEL, GADD45G, GRP, NRXN1, PRADC1, ST8SIA3, KRTAP5-3, ENTPD2, CACNA1A, TMEM176A, CYB5A, GRM8, HS3ST1, CEP162, CNOT6L, AP3B2, GRM2, DLK1, HCRT, ZIC5, FAM163B, C1orf210, RAB11FIP1, NPPA, GOLT1A, RELCH, RANBP3, TMC4, GALNT3, BRSK2, SELENOW, NPNT, DPP6, MGST1, NMUR2, FRMPD2, SCG2, BCHE, LRIF1, B3GNT5, KCTD16, GRIN2C, NELL1, SKAP1, RASAL1, ANO9, HOOK1, RSPH1, TMEM255B, INPPL1, NPC1L1, VGF, SALL1, PRTFDC1, SYT14, MUC1, CXCR4, SCGB1A1, FUT9, TPD52L1, TMEM150C, MEP1B, SMPD3, DTX1, SLC26A9, SLC25A25, RAB17, MRAP2, GSDMA, PAK5, TMEM125, GOLGA7B, KCNK9, HPSE, BEST3, THAP4, BAIAP3, PRSS22, SETBP1, TAGLN3, MBD1, FGD3, AK7, RUFY3, SPPL2B, B3GNT8, SYT13, HMSD, COL22A1, SPTSSA, PLS1, SCG3, KCNK3, JAM3, PLPP2, LCN15, GJB1, ADCY5, GRIP1, ERP44, CALCB, SIGIRR, OCIAD2, CDKN2C, VLDLR, SPTB, TOX3, WSB2, SHROOM3, KCNK10, CERS4, TMEM263, ELAVL2, ILDR1, SPAG4, PTH2R, SPOPL, BDKRB1, GFI1, RORA, FAM174A, SYT17, SPAG1, ATP9B, CASP7, KCNG3, CACNA1E, PLEK2, ANXA11, KIF24, TMEM80, SERGEF, CALML3, FAM3B, CBLN2, BARX1, CHGA, CDC50B, CA5A, CCNA1, CYP51A1, WWC1, NALF1, SYT7, BIRC2, VWC2L, PTPRH, ACVR2A, UCN3, SEZ6L, KCNK16, ARHGEF38, RAB19, TEC, TEKT2, ZNF488, LIFR, RASSF7, GRIK3, ABAT, RGL3, DLL3, CHMP4C, AVP, PTPRN2, BSN, NRSN1, ARFGEF3, ZACN, DCLK1, SERPINI1, TMEM205, APOBEC3B, ADCYAP1, GRAMD2A, DLL4, CD46, NKX2-2, RUNDC3A, CADPS, CALCA, IGFBP2, ABTB3, COTL1, FUT1, MOV10L1, SHTN1, PFKFB2, TUSC3, FBXW7, PTH2, PCP4, TFEB, IGFBP5, TMEM181, APOD, NKX2-1, SCN2A, CISD3, ATG4D, CDK5R2, PCSK2, RASSF6, CEP112, SLC36A4, SRPK3, NR0B1, ZMAT4, KLHL41, SELENBP1, LFNG, SYT4, CLDN7, DLL1, DMPK, LAMP3, SACK1H, CALM1, SCNN1A, MGST2, PPP2R2B, PLEKHA2, MAPRE2, PHACTR3, PIGQ, FERMT1, TFF3, NPTX1, AZGP1, RNF186, GPR6, WNT11, GAD2, DLX6, PKIB, SLC16A3, CIB4, PPARGC1A, TMEM198, PRUNE2, ATP2A3, KRT18, RAX, GNG8, MAPK8IP1, LRP11, CEBPD, RASD1, SLC35D3, CADM1, MAP6, NCALD, DGKB, MAPK4, KLHL14, MYL5, ZNF706, IL17C, EPOR, FBLN7, ICAM2, LCA5, JAKMIP2, TSPAN1, F11R, MUC20, SFTPB, ALCAM, RPTOR, CTNNA2, FMN2, EPB41, PTPRU, SKAP2, TPH1, KCNT2, CLIC6, PPP1R14B, RIMKLA, LARGE2, DNAJC1, KISS1R, MGAT4C, CDK5R1, C2CD4A, KCNH8, SMOC2, CFAP65, TOX, ADAMTSL2, DTNA, CA8, FAM131A, CRY1, CSMD2, STMN2, RALYL, HMG20B, AGMO, NKAIN2, PGAP4, MRPL34, KRT8, MTMR7, SIRT2, SCIN, CYP2J2, PCDH17, ANKRD37, ISL1, NRXN3, ZDHHC14, TSPAN8, PLEKHG5, CNTNAP2, RAB40B, RXFP3, TPPP3, SHISA2, ZP1, SLC7A4, CRYBG2, SRRM4, INPP4B, FGF14, P4HTM, NAXE, BAMBI, HCN2, GNAO1, COX17, NHERF2, ATG9B, ABLIM2, DNASE1L2
Column: media-1.xlsx-Table_S15-Table_S15_ASCL1_and_NEUROD1_gene_signatures_obtained_from_Borromeo_et_al_2016_and_Ireland_et_al_2020

Genes (438): GNB3, BCAN, RD3, ETV5, SH3GL2, ZNF423, NPS, MAST3, PCARE, NUDT11, PHYHIPL, B3GAT1, CLASP1, ZNF521, EYA2, ZIC5, CTNNA1, GLT1D1, AKT3, FOXG1, PPP1R17, FLRT2, THSD7B, KIAA1191, SLC39A11, KIF12, TFAP2C, PRKX, NEUROD4, P2RX1, CORO2B, YPEL1, SLC16A9, RHBDL3, IGSF9, INSM2, WSCD1, PRDX1, FHL1, ZDHHC22, BEND5, CELSR2, RXRG, ST3GAL6, PCCB, NTNG2, RAI14, GPR26, NKD1, HLX, ATP2B3, SIX3, RCVRN, GLI2, PAK3, LHX1, RGS7, GAP43, TMEM132E, POU3F2, BHLHE22, ZBTB18, ISL2, PHOX2B, LRFN2, PDE9A, CADPS, ARHGAP36, ZHX2, AP1S2, AMOTL2, RNF112, RGS16, DRD2, POU5F1B, SLC24A5, RTN1, PCOLCE2, NTMT1, MSI1, NOTCH1, PAX6, TSHR, USP9X, RUNX1T1, BMPER, SRRM4, NOS2, GNG2, FSTL1, NR5A2, MYT1L, IRF8, DST, RASGEF1C, SLC35F4, COX4I2, EPHB2, ANGPTL2, TMCC2, ELN, CDK6, MFAP4, OTX2, EPHA8, RGMA, PSTPIP1, ADCYAP1, SCG3, PLAAT1, EPHB6, BIN1, PDE1C, CNR1, GNAO1, STRA6, TCF15, GJD2, EVC, ALK, MYOD1, GADD45A, NHLH1, EBF3, EMILIN3, NTN1, PREX1, PKNOX2, EFNB1, NREP, IGDCC3, E2F7, CTNND2, ZDHHC8, ST6GALNAC2, ST8SIA1, NEUROD6, ATOH8, JAKMIP2, KCNK3, NEFL, TECPR1, OLIG2, SPON1, HECW2, MDFI, RIOX2, PTPRT, DUSP26, PPEF1, FZD7, EVX1, GRM8, DGKB, INSM1, CEP128, CFAP298, B3GAT2, NELL2, BAALC, PLCH2, CNTN1, LOXL1, ASIC1, SEMA6A, SLC4A8, SESN3, MAP3K7, MRPS9, RPS6KL1, DCT, PDE6H, CACNA2D2, SHOX2, ABCA5, MDGA1, IGFBPL1, KCNB1, ZMIZ1, AANAT, SLC16A2, ATP2B4, FYN, FRMD6, KCNH5, SEZ6L, SYT4, ASS1, GRM2, COL27A1, RTN4R, SEMA5B, CA4, MAB21L1, EDN3, KCNN1, NFIA, PLPPR4, KIRREL2, PLPPR1, OLFM1, GABRB2, C14orf93, NXPH3, RS1, TRIL, PTX3, RUNDC3A, HSPA2, CD5, SLC5A10, ARHGEF4, CHRNA3, ELAVL4, STXBP1, OPRK1, UNCX, CPVL, SLC1A7, CYP1B1, TSPAN18, DBX1, CDC42EP2, NRXN2, NUMBL, VGLL4, SEZ6, PRIMA1, PODN, SGCD, FBXL7, NRXN1, KCTD7, NPTX2, WIPF3, APBA2, CD44, CHRNA1, TMEM169, GABRB3, SLCO4C1, DACH1, GPR88, GSC, GRM4, ASCL1, ID4, ELAVL2, AK5, SEMA6D, SYT1, CECR2, POU3F1, RASL10A, WFIKKN2, SLC8A3, CPA2, ITPRIP, SLC24A2, REEP1, CYP2W1, FBLN1, NEUROD2, FSCN1, PCDH8, CD248, ALDH4A1, EDA, NPY, AIPL1, DPF3, TLCD3B, RIN1, CLDN14, FOXI3, CHN2, BTBD17, LRFN5, CYYR1, IFNAR2, SLC7A14, ZFPM2, SSTR2, ASTN2, PKDCC, SYNPR, JPH3, PLPP7, SMPD3, SYT6, HOMER2, RCOR2, NEUROD1, SLC38A8, ELMOD1, TGFB3, CDKAL1, FRMD4A, PGAP1, CNTN2, SLA, CALN1, SLC2A5, DMRTA1, BCAR1, RFX7, BHMT, ZEB2, DAB2IP, ALOX5AP, MARCKS, FEV, MYBPHL, KREMEN1, NRSN1, GSG1, CBLN1, PTPRS, KCNAB3, EBF1, GAS7, PTPN21, PLCD3, MCF2L, SLN, FBXO7, ASB2, MAP3K19, CDK5R2, CELF3, TMEM177, PPFIA2, SYNDIG1, RASGRP1, SBSPON, RGS20, GALNT17, ST8SIA2, TSPAN9, HS3ST5, HTR1A, SULF2, STMN2, STAC2, IGSF1, NCAN, TNNC2, HLF, GSE1, LMO2, SPNS3, AKAP6, SHF, ST6GALNAC5, PROKR1, ESRRG, COL9A2, CHD7, RBP7, ARPP21, DCC, KCNQ2, LMO1, CLVS1, ADARB1, SH3PXD2B, ATP2B2, ZNF385D, ASIC4, HUNK, IMPG2, RPRM, EML1, C1QL2, ENC1, PPP2R2B, ZSCAN2, SOX9, CERKL, STXBP5L, RBFOX3, TAFA5, DISP3, LGR6, CHRNB4, HPCA, NNAT, SP5, GRIK4, MYT1, COA7, TRPV4, SPTBN4, STAC, ADAM11, LYST, RHBDF2, LAMA1, BRINP2, CCNJL, TP53I11, SLC38A5, TAL2, BAIAP2, GUCA1A, TSPOAP1, PPP2R2C, PRL, TLE4, IGSF11, ZNF217, KCNJ6, TTC7B, CADM3, TTYH2, ADCY7, ASAP3, NTRK1, DOC2B, HAPLN1, C1orf87, CNMD, MAP1B, TCF4, CABP7, RGS10, PNMA2, ARHGAP42, TULP1, DPP6, SOX11, NXN, KIRREL1, BARHL1, NEFM, GLCE, CDH5, SCN3B
Column: media-1.xlsx-Table_S15-Unnamed_1

Genes (785): OR2AT4, BPIFA1, STKLD1, ASIC3, C12orf42, RASSF6, LCN1, PPP1R3A, PAGE4, SCN3A, NCR3LG1, RTP1, SOHLH1, RPL36A-HNRNPH2, NEXMIF, CACFD1, SST, FABP12, CREBRF, HABP2, IGLL1, LINGO4, ARFGEF3, GPR151, GHRH, KRT24, DACT2, CARTPT, KIZ, GRAMD2A, KIR3DL3, BPIFA2, KRTAP5-5, KRT39, CFAP210, NLRP4, CLCNKB, SHISAL2B, C1orf94, KRTAP4-1, IL17F, MS4A8, GPR32, BCO1, SSTR5, SSX3, PCDHA3, TMEM89, CATSPERQ, WNT11, GTSF1L, PKHD1, PLCZ1, FPGT-TNNI3K, ADCY2, UFD1, NPHS2, IFNA14, CPA5, FAM219A, SOWAHB, TBC1D3, PKD1L3, ERICH6B, SPMAP1, CIB4, SELENOP, TPH1, CARMIL3, CFAP52, PCDHA9, SAMD7, NCR1, ODR4, USB1, ADGRF4, PNMA6A, TRPM8, KCNA1, SERPINA11, ATP5MC3, AHSP, KRTAP1-1, KRT38, TAS1R2, SI, TEX29, IL40, SMIM5, RBMXL2, PLA2G2F, AARD, ZMAT4, FXYD4, UQCC1, CIROZ, CLNK, SLC6A20, OR52W1, TRH, SLC14A2, ANGPTL8, DRC3, RAX, RNASE13, ACER1, CEACAM7, SMR3B, CER1, CFHR1, BRINP2, PCDHGB3, TMPRSS11D, GFRAL, FKBP6, TEX47, FBXO40, SLC45A2, MTCL1, ANGPT2, FYB2, ADAMDEC1, RIPOR3, LILRA5, CSN1S1, SLC35G2, SUPT20HL2, BRDT, MSANTD1, FUT6, INSYN2A, SMOC2, OTULINL, TMEM61, OTOS, SERTM1, ELOA2, CFHR5, CIMIP1, MIOX, SSC4D, BLOC1S5, OR4D10, KRT83, TACR3, TCL1B, C22orf42, LMNTD1, PCDHGA7, TAS2R39, GPR148, LRRC10, NUTM2G, C20orf203, IL17C, EPB42, MTCL3, OR14I1, VIPAS39, TCN1, CFAP57, CEACAM16, NMUR2, CNGA4, PCDHB1, NEURL1, ATP1B4, ASCL1, NELL1, CXCR5, GABRA4, CA5A, MICAL2, HGFAC, OR51E2, HTR4, SPRR2G, CFAP77, KRTAP10-6, VWC2L, FFAR4, IQCJ-SCHIP1, UGT2A1, WEE2, FRMPD2, CEACAM20, OR2AE1, CFAP43, SSUH2, UROC1, CD244, FCRL1, CRHBP, SYNE3, PRLHR, SRARP, PLEKHS1, PRXL2B, SPATA46, AMER3, ADGRL1, IFNB1, CCNP, MAGEC3, KRTAP4-7, GADL1, DCAF8L2, CHRM2, MUC6, ART1, PON1, OR1L4, CD209, HES3, PCDHA12, ZBTB21, CCL25, MS4A10, CLRN3, RTL5, RNF133, TMPRSS11A, VRTN, SHTN1, NRAP, UTS2B, TLR10, SLC2A7, RXFP3, TAAR1, PTCHD4, NSG2, KLK12, TRDN, OBP2A, MVB12B, PCDHB4, C2orf78, SPOCK3, KRT9, IL21, SAXO5, VCX2, IRGC, NR0B1, OR52H1, CYBC1, UNC93A, ADGRG1, OR1E2, STPG4, KCNK16, SGCZ, OXT, BSND, ZNF705G, PCDHGC4, ADGRG7, GCOM1, DGKB, SIGLEC12, PCDHA4, TAS2R8, OR2B2, DGAT2L6, CFHR3, PRR23A, CYP8B1, CBLN2, SLC52A2, SLC35D3, OTP, DEFA5, CFAP61, PCDHA8, CFAP70, AFM, KRT40, TMPRSS11B, GUCY2F, MMP26, GLRA2, SMIM8, LRRC75A, NAXD, ZNF679, SPTA1, NHERF4, DISP3, C8A, PAK5, LGALS13, OR2A14, TESPA1, OR10AG1, KRTAP10-4, MUCL1, SGO2, FCMR, ANKRD35, C10orf120, SCN2A, FAM222B, FAM181A, TEX35, PROP1, KIAA1210, TMEM178A, GOLGA6L1, RET, TXNRD3, ASIC2, IAPP, PCDHA7, SC5D, SULT1C2, CCDC169-SOHLH2, FAM3B, UMOD, OR51A4, FAM221A, BPIFB2, AVP, PCDHA13, ERICH6, ATP6V1G3, GALR2, SPACA4, ETFBKMT, CFAP91, ACTRT1, RETNLB, CFAP119, MORN5, NSD2, SERPINB12, STUM, CRYBG2, CYP4F8, OR4C6, TGM3, KIR2DL1, CCDC32, WFDC10B, GRAMD2B, SAXO1, ZSCAN31, ADGRB1, LCE1E, TMEM45B, A1CF, DNASE1L3, PTH2, C1orf146, RMDN2, FOXA2, KRT37, PTH, GAD2, HOXB5, OR51G2, PPEF2, PCDHA10, PAEP, LRRC31, DSG4, CFAP157, GOLGA6C, GPR152, GPR50, CD300LD, CENPS-CORT, CCKAR, PCDHGA8, UGT2B28, REC114, UGT2B4, STEAP4, KRTAP17-1, FSCB, GRP, OR5K1, HTR3D, RETREG1, NPBWR1, AADACL2, SH2D1A, GLOD5, TENM4, DRC1, LEUTX, C20orf173, TSPY2, GRK7, MRAP, WHRN, OR10A2, STX19, LKAAEAR1, COLEC10, RNF148, MTFR1L, LDLRAD1, DAZL, RALYL, LURAP1, AKAIN1, DRC7, TSPOAP1, SYNJ2BP-COX16, OR51T1, RAB19, KRTAP10-1, TEKT4, FGL1, OTUD6A, PMF1-BGLAP, SULT2A1, TAS2R42, ANKS4B, PPAN-P2RY11, SLC17A8, KRTAP3-1, NDC1, BSX, POF1B, CHI3L2, SPATA32, ANKUB1, CEACAM5, CFAP53, DDI1, CDH16, PRODH2, C1orf105, PCDHGA1, STPG1, KRTAP3-2, BHLHE23, C16orf90, GAREM1, TCAF1, PCDHGA3, ADGRB3, GJB1, LCN8, UCN3, CFAP206, NLRP8, LRRIQ4, KDM8, KLK11, SMIM24, MCMDC2, CABP4, IGFL4, HOXD12, CRACDL, DLGAP2, MYMK, FOXR1, GRM7, CCDC178, PCDHA1, CLDN8, ERICH5, GC, HMGB4, ACP7, SERPINA6, RGSL1, GLYATL3, HP, RTP2, GALP, CTXN3, UGT2A2, NPSR1, PATE3, SPATA45, ADGRL3, FGD3, SHISA8, URGCP-MRPS24, GALR1, ZC2HC1C, PRB1, LHFPL1, PLET1, ADGRD2, SOX1, AGXT, TAS2R9, KLK14, RTL1, PCDHGB2, DDC, FAM47A, MTUS2, SLC38A11, KCNE1, SLC15A5, MEIOB, HES5, CEP126, GPR15LG, PBOV1, CIMAP3, POTEC, PRR29, ELOC, PKD2L1, DMAC2, BPIFB1, MUC17, GPRC6A, PKM, C1QTNF8, GSDMA, SPX, DSPP, NTMT2, SPATA6L, CCR9, MPIG6B, CHP2, PCDHGA11, PCDHGB4, MROH9, ELP5, HNF4A, PTH2R, ACP4, IGFBP1, TEX55, FAM81B, LCT, SLC17A4, RNF186, OR2A12, CFAP58, NR0B2, CFAP100, PLA2G4E, SLC13A2, STPG3, OR52B6, TMEM121B, USH1C, LSMEM2, SCN10A, DPP6, PCDHAC1, TRIQK, HMSD, NLRP9, TAFA1, MOV10L1, KCNH5, NBPF15, C2CD4B, RPS10-NUDT3, DEUP1, RTL9, DGKK, REN, RBM14-RBM4, KANSL1, CLDN18, SCGN, TNR, KRTAP5-4, UNC13C, SERPINB5, OR6A2, SOX14, SERPINA12, SMCP, ADH7, CHIA, IFNL1, IL1RN, KLHL41, JMJD7-PLA2G4B, AMY2A, FBP1, FOXD4L5, SGO1, OR1K1, LGALS14, AKR1D1, RIPPLY3, TMEM132D, PNMA8A, TMEM270, PCDHA2, IFNLR1, ITIH1, TRMT9B, PRR9, PRSS38, NDST4, SLC5A1, OR13D1, KLHL1, LDLRAD4, LCK, HTR3C, GLRA3, ADGRV1, GGACT, STK26, TEX26, SPATA22, TINAG, ACTL9, PLA1A, ANXA13, CALCA, H4C13, SALL3, C2CD4A, CIMAP2, TRPC5, TEX38, TFDP3, CST11, CDIP1, OR1L3, SETD9, TMEM207, EPPIN, HEPHL1, PRXL2A, PNMA5, PRB3, SLC6A19, CKLF-CMTM1, TCAIM, ZNF716, NKX6-2, KRTDAP, NEDD8-MDP1, ERBIN, TMEM255B, S100Z, TMEM72, GOLGA6L6, SOX21, SBK3, CCK, ADGRF3, DMTN, TENM1, CATSPERE, AGO2, CFAP65, MTNR1B, KRT31, FCAMR, MUC22, CFAP45, CFAP95, CFAP46, IYD, TCERG1L, CLEC17A, ATP4B, MIEF2, SAXO2, PRR30, SLC26A9, JHY, KRTAP10-3, CD200R1L, HCRT, NOX3, FAM47E-STBD1, KRTAP5-11, PADI6, SELENOV, CASTOR2, NWD1, DNAI2, SOX3, ARHGEF38, BEST3, ZNF683, PAH, PTF1A, GPR6, PPIAL4A, IL17A, CA6, CCDC185, LCN15, NALF1, FOLR2, TAS2R30, CFAP47, KIR3DL2, OR56A5, PGAP4, C11orf16, NSMF, TGIF2LX, TRIM50, AGO3, IQCN, ZG16, CRISP3, HDGFL1, SLC18A1, CTRC, HTR1E, CLEC4M, GFRA4, KRTAP10-12, IL17REL, PRELID3A, CHURC1-FNTB, CXorf49, TENT4A, MAB21L2, ERICH3, ATP5F1A, EHF, GLYAT, GPR37L1, HOXB1, CASR, HTR2C, H3C11, HS3ST6, SPATA16, PGK2, SPAG11A, FAM221B, ISX, CFAP74, TMEM233, POU1F1, KRTAP5-3, TGIF2LY, SFTPA1, FOXB1, NT5C1B-RDH14, CCDC183, MICOS10-NBL1, APOA5, DRD5, TSPY8, SPP2, MAB21L4, ADGRA1, RIT2, TUT7, PLPP2, H1-8, PCDHA5, SLC6A5, CALML3, CLIC6, ERO1B, GJB4, SHISAL1, SLC26A5, PTTG2, AIRE, ZNF559-ZNF177, NEUROG3, RORC, OR51D1, TSPEAR, SPATA19, ADIPOQ, ATP5MGL, IL22RA2, AKR1C4, PDYN, KRTAP5-8, MYCL, CSAG2, SPAG11B, B3GNT6
Column: media-1.xlsx-Table_S15-Unnamed_2

Genes (559): PPP2R2B, P2RX3, GUCA1C, SLC28A1, SPOCK2, PPP1R16B, EPHA5, OR52I2, ACTL8, ANKS1B, EDA, LRRC72, BEND4, PRRG1, ATP2B2, MAG, CABP5, CACNA1G, GRIA4, PCDH15, AK5, PROK2, LMO1, POU4F3, EGFLAM, TRPC7, CHRNA3, CLDN19, FGF3, OR4F17, PRDM7, NRP2, FBLN2, KIRREL2, IQCF3, GLRA1, MAB21L1, LRIT1, PRSS3, CT45A6, AGBL1, ALOX5AP, LMX1A, SEMA6D, FEZF1, ETV3L, CCDC141, CACNA1F, KRTAP24-1, MYBPC1, PHYHIP, SLC5A10, FLT1, GABRR3, ASB10, HPSE2, LHX3, HMGCLL1, PDE6H, ZNF385B, REG3G, RGS6, SRPX, CUX2, GRIA2, KRT33A, C6, RGPD8, ARPP21, GPR26, SLITRK2, ACTL7B, MYH6, DCHS2, PRG2, COL9A1, DACH1, HRH2, NOX5, PAQR5, CDKL5, MLXIPL, C10orf105, ATOH1, KCNV1, TGM6, RBFOX1, ZPBP2, SUN3, NOS1, RSPO1, DMRTB1, TNIK, MRGPRF, OTOF, IL25, SCN4A, RGS20, DCAF8L1, LRTM2, OR10J1, PTH1R, RD3, KRT71, MAP7D2, FGFR2, PAX6, GDNF, DCX, HBG1, RP1, HEMGN, GHRHR, CLPS, TPRX1, NIPAL4, PPFIA2, UBTFL1, NRG3, PNLIPRP2, MAPT, CARD9, GALNT14, GPR156, CRHR2, SLC1A7, DAO, DNMT3L, CDK15, ADAD1, SCN4B, TMEM130, UGT3A2, SAMD14, EDN3, CORO2B, TNNT2, PLSCR5, DCT, TMEM239, PRSS37, SLC6A11, ATP13A5, PPP1R14A, SERPINA10, GSTM2, ASGR2, CD8B, CRHR1, SYBU, FAM124A, SNCB, PLXNA4, KCNJ3, WSCD2, CLEC18C, AIPL1, COL13A1, OPALIN, SLC22A12, NR2E3, ARGFX, ASAH2, SCRT2, PREX2, PTCH2, PRSS35, SYNPO, CCR3, FOXN1, SLC24A2, NEUROD6, PRDM14, TAC3, PAX2, OTX2, VSX1, CLRN1, STRA6, CYP24A1, TNFRSF18, RDH8, MYO3B, OLIG2, RELN, MMD2, SYNDIG1L, ALPL, GLP2R, GRXCR2, GAP43, OR11H2, HIF3A, PDC, C10orf53, KCNJ4, SPATA31E1, FGGY, SPZ1, NEUROD2, SLC17A3, AKNAD1, ESRRG, PPEF1, NHLH2, GNAL, SPRR2B, GPR179, GUCY2D, DNTT, EYS, CYP2W1, L1TD1, IMPG2, FHL1, SLC1A2, PAK3, FGF4, SMTNL2, KCNS2, KRT77, NXNL1, GPR85, CACNA1C, TSHR, NEFM, SLA, ELMO1, KCNQ5, DLX3, GABRA1, PRSS33, ALAS2, EMX2, ARSF, PGPEP1L, LRRC38, BOLL, AKAP14, CD4, LIPK, SLC24A4, NRXN2, PHOX2B, MFNG, SPATA31C2, LBX1, GABRA5, GOT1L1, VTCN1, TRIM55, DEFB134, CPNE6, ADAD2, XAGE3, CIDEA, GPM6B, RIMS1, OPRM1, MYO16, OTOGL, CA1, PABPN1L, OLAH, ELFN2, SSTR3, SAG, CDC20B, PDE6C, CTNNA3, MBD3L2, PPP2R2C, JPH4, SLC39A12, VAX1, GNGT2, DLX4, PRSS58, CABP1, PEG3, DPP10, AMHR2, SLC6A2, RBM24, SH2D3C, CRYGD, DYTN, CHRNA7, GJD2, CXCL12, CLEC18A, MYH8, CD1E, PDPN, VGLL2, PDE2A, RAX2, RASGRP1, PRAMEF11, TSHB, SLC4A5, COL19A1, CHST8, CALCR, UGT3A1, MCC, GSG1L, UNC93A, PRCD, KCNG4, PAPPA2, CERKL, CAV3, CNGA3, UMODL1, SYT6, CALN1, NTRK3, ARHGAP36, COL25A1, B3GAT2, STMN2, BPIFC, RPE65, SYNPR, NR1I3, GHRL, BPIFB3, PCDH11X, HAVCR1, OR2H1, PRSS41, PGA3, ACSL6, SYNGR1, LGI1, PNLIPRP3, TULP1, CNGB3, PIWIL2, TRPV4, FGF19, SLC22A8, PAX3, PDE9A, OLIG1, NR2E1, CHAT, CDH23, PPP1R17, NPC1L1, GRIN1, ABCC9, SLAIN1, PRL, LPO, SSC5D, GNAT2, SLC14A1, NTRK2, FXYD3, KRT33B, TLX1, CLDN17, PGA4, ADAM18, CACNA1B, PCSK6, MYOZ3, CAMK2A, AKAP4, ABCA4, RFPL2, CHRFAM7A, PTPRU, PDE1C, ASMT, ATP2B3, PCARE, GPC3, SRPK3, SLC30A8, BCAT1, RASGRF1, NRG2, XIRP2, TMEM229A, TRIM43B, ITPRIPL1, GABRB2, ADCYAP1R1, TGM7, PLCH2, CDRT15L2, PNLIPRP1, SGCD, FSHR, ANKRD33, SV2C, TUBA3E, RS1, WFIKKN2, FIMP1, SLC17A2, GFRA1, USP44, TUB, OPN4, RUNX1T1, NSMF, ELMOD1, CPEB1, ISLR2, SPINK4, NTRK1, SLC4A4, PODN, IGSF10, SOST, KCNN3, PRAMEF20, CLCA1, RGS8, GSC2, ESR2, GFRA2, IGF2, C7orf33, KNG1, HS3ST5, RAG2, ABCG4, CRP, RCVRN, GH1, GMNC, ZPBP, GSG1, IL5RA, CSPG5, CA7, NAA11, CHRNA1, CHODL, PRAMEF4, ARR3, SLC22A7, CADM3, SYN3, OPCML, CES5A, KCNA10, CYP11A1, PRR5, RASGRP2, OR4N2, NDRG4, RGMA, FRMD3, CMTM5, SCHIP1, ALOX12B, USH2A, CCDC83, GJA8, ECE2, ANKRD34C, MYOG, UNCX, CLEC4G, POU3F4, MOS, TTN, CABS1, ATP1B4, PRKCQ, BIN1, MYL4, CYP11B1, EIF4E1B, KRT12, CDK20, CGREF1, LDHC, TRPM1, CHRNA4, TRIM54, CAMK2B, TAC1, MATK, SLC6A15, NEFL, DUSP9, CD300LG, PDLIM4, PLA2G2A, ACE, KIF13A, TLX2, KCNIP1, CACNB2, ZAN, CHRND, SLC8A3, OR4M2, CMKLR2, UPP2, KCNK18, GRIN2A, ZIM2, KCNQ2, NPVF, ASB9, LANCL3, GIP, CPN1, KCNK2, GH2, FGF23, SH2D2A, LDB3, PGA5, TEX14, LHX9, CPS1, ADRA1A, RHOXF2B, OR4N4, ZNF502, ATP6V1G2, ELSPBP1, CFC1, G6PC2, REEP1, HAND1, CPLX4, DNAI7, FOXR2, RBP3, C20orf141, AANAT, SLC30A2, OPRL1, GFOD1, L1CAM, QRFPR, RAB37, NKX2-3, TRPM3, FGF8, NETO1, LGALS12, DACH2, ADAM7, IGSF1, P2RX2, GSTM1, EPHA8, TAFA3
Column: media-1.xlsx-Table_S15-Unnamed_3

Paper: PMC10888785
